Source: Rummagene, which extracts columns of genes from supplementary tables. Genes are given as human symbols even where the study used another organism, and not in the table's order.

Genes (53): ATP5PF SDHC COX4I2 NDUFS1 ATP5MG NDUFA7 ATP5F1A NDUFB4 UQCRC2 ATP5F1C NDUFA5 COX4I1 NDUFA9 CYCS ATP5PB NDUFB8 COX5A NDUFA12 NDUFB2 COX7B NDUFS7 ATP5PO NDUFB9 UQCR10 DMAC2L NDUFV2 SDHB COX6A2 NDUFS6 NDUFA13 NDUFA11 COX7A1 NDUFS8 CYC1 NDUFA2 COXFA4 NDUFV1 NDUFB11 NDUFA1 ATP5MC1 COX7A2 ATP5MF NDUFB6 NDUFA8 ATP5F1B UQCR11 NDUFS3 UQCRC1 NDUFS2 NDUFV3 UQCRFS1 NDUFA6 SDHA
Column: 12864_2017_3548_MOESM5_ESM.xlsx-AdditionalFile5-Symbol

Paper: PMC5314613
